Paper: PMC12167720
Source: Rummagene, which extracts columns of genes from supplementary tables. Genes are given as human symbols even where the study used another organism, and not in the table's order.

Column: 10875_2025_Article_1888.nxml-Table_2-Pt
Genes (8): PAN3, NLRP8, NLRP14, PAN2, NLRP2, NLRP7, NLRP10, NLRP12

Column: 10875_2025_1888_MOESM8_ESM.docx-0-Gene_Name
Genes (47): UFC1, RRAGC, SPTA1, PIK3CD, SNX1, EIF2A, NSF, CUTA, DYNC1I2, PAICS, WARS1, FEN1, HBB, STK24, WAS, STXBP2, HSPA9, CALD1, TKFC, CAND1, PSMB7, PGM2L1, VPS29, PRRC2C, TYMP, MEMO1, SNX2, ADD3, GLTP, HSPA8, INPP5D, RDX, RAB14, ELFN1, CCZ1, RAB11FIP1, RAB6B, ATP2A3, RPS14, ARHGEF1, DSTN, RHOA, TMSB4X, NCKAP1L, IDH1, RBP7, SYTL1

Column: 10875_2025_1888_MOESM8_ESM.docx-1-ARHGAP4
Genes (49): CCT8, FMNL1, SFPQ, EZR, PSME1, ARPC1B, ACTR3, ACTR2, TGOLN2, TPP2, PLAA, HP1BP3, ARPC2, ENO1, ARPC5, CLTB, ACAP2, PDS5A, HPRT1, STMN2, KIF5B, LDHA, LCP2, RNH1, APEH, FNBP1, MOB1A, NPEPPS, LPCAT2, PLEC, EIF4G2, THRAP3, HSPA4, AGL, ROCK1, MRM3, CAPNS1, GAS7, KPNB1, PSTPIP1, PGM2, ACIN1, ATP6V1H, PYGL, BLVRA, HMGN2, CFL1, DPYD, CORO1C

Column: 10875_2025_1888_MOESM8_ESM.docx-2-MARCKS
Genes (48): IMPA1, VASP, GMPS, GAA, PREP, COPB1, MAP7D1, TMX4, SVIL, MVP, VARS1, GNS, ASL, PRPSAP2, SH3BP1, APOBR, CHP1, CPNE1, AHCY, TMX3, RARS1, RO60, CAPN1, YWHAE, BAG6, SERBP1, SNX5, PRCP, PPID, FDPS, DPP7, GLA, WIPF1, DPP3, RPS27, GPS1, ANPEP, PA2G4, PCBP1, NHERF1, CTSZ, PSMB2, CTSA, PRAM1, ARPC5L, PTPN1, TNFAIP8, HCFC1

Column: 10875_2025_1888_MOESM8_ESM.docx-3-PACSIN2
Genes (46): HRG, FGG, H2BC15, PDXK, C1QC, STAT1, PGLYRP1, LTA4H, CFH, OTUB1, MYADM, FGB, AARS1, TPM3, TKT, PROS1, METTL14, A2M, THOP1, SF3B3, C3, EEF2, FGA, PHPT1, EEF1A1, VTN, A1BG, APCS, PRPF40A, IGLL5, MAT2A, SERPING1, C1R, GPX1, ITIH4, MAT2B, JCHAIN, COPB2, APOD, NAGK, TACC3, C4B, ADH5, HNRNPM, DCTN1, PAFAH1B1

Column: 10875_2025_1888_MOESM8_ESM.docx-4-COPE
Genes (48): PIP4K2A, ARAP1, XPO1, DDX3X, PSMD10, PPP1CC, SMCHD1, ATIC, RUVBL2, ANP32B, ARF3, CORO7-PAM16, CASP8, GOLPH3, NAP1L4, GSTM2, ANXA7, NUDC, CUL2, SNRPF, SYNCRIP, CALR, FES, ALOX5, GMIP, MX1, BMX, MNDA, ZC3H6, NUDT16, PPCS, PSMD12, GBP1, DDX17, EIF3B, UGP2, MLKL, TALDO1, CBL, VTA1, HNRNPA1, DDX39B, LGALS9, PTBP1, DNAJC13, ELOC, ANP32E, RPA1

Column: 10875_2025_1888_MOESM8_ESM.docx-5-OAS3
Genes (49): LAP3, NIT2, ARRB2, U2AF2, HEBP2, NUCLEOLIN, CSTB, IFITM2, UBE2V2, SERPINB9, CAP1, NSFL1C, IFIT3, SAMHD1, AMPD3, NLRC4, BKGD, CSTA, ANKRD44, HARS1, PPP1CA, WBP2, FKBP1A, NAPA, ARHGAP9, CCAR1, CEACAM8, PREX1, GFUS, LGALS3BP, DISC1, EIF4A1, S100A12, ORM2, LYZ, ANXA2, GRK2, CYFIP2, UCHL3, MAPK1, PLAU, PTPA, PPP2CA, LXN, SLK, PLPBP, IFI35, PEPD, RACK1

Column: 10875_2025_1888_MOESM8_ESM.docx-7-Gene_Name
Genes (47): BAG6, ATP6V1H, PTPN12, DDT, GLTP, FUBP1, MMP8, COPB1, MMP9, CAND1, IST1, TMSB10, HNRNPK, RAB11FIP1, PTX3, DCTN1, GCA, ITGAM, ACYP1, MYH9, PFKFB2, RPS6, RNASEH2B, GNAQ, MICAL1, DYNLRB2, CST7, TMOD3, COPS2, G6PD, PIK3CD, MOSPD2, CCT2, CALD1, EPN3, MTHFD1, BAX, GPS1, EIF3G, HNRNPLL, OSBP, ADSL, RAB18, VCL, KPNA1, INPP5D, PSMF1

Column: 10875_2025_1888_MOESM8_ESM.docx-8-ARL8B
Genes (49): PYGL, PREP, CCT4, CTSA, CAPZB, FEN1, PRAM1, SNX5, PPP1R12A, LST1, WAS, ARHGAP4, ENO1, TKFC, HDDC2, HCLS1, CAPZA2, SH3BP1, SNX1, PCMT1, PGM2L1, RPS14, RBP7, CHP1, AHCY, PITPNB, GNS, IDH1, PKM, STMN2, PGM2, TCP1, ELFN1, TPM3, RAB8B, ITPA, ADD3, FDPS, PRCP, IMPA1, PDAP1, MYO1F, ASL, GAA, CCT5, NAGA, CCT3, AP1G2, CTSZ

Column: 10875_2025_1888_MOESM8_ESM.docx-9-MEMO1
Genes (49): THRAP3, ARHGEF1, KBTBD11, FAM107B, USP5, ARPC2, PRPSAP2, CAPN1, LYPLA1, MVP, ROCK1, PSTPIP1, PGM1, CYRIB, DPYD, RRBP1, TPD52L2, UBE2K, RPS27, JPT1, PFDN1, APCS, FMNL1, RDX, KIF5B, HRG, MAP7D1, HSPA6, RNH1, BLVRA, C1R, ARPC5, PFDN6, STAT5A, VCP, UNC13D, PLEC, NCF1, HPRT1, RAB11A, ARPC4, WIPF1, GCC1, CORO1A, HP1BP3, PSME1, CLTB, APOD, ARPC1B

Column: 10875_2025_1888_MOESM8_ESM.docx-10-PROS1
Genes (46): C3, PSMD6, CALR, ERP44, FGA, FGG, DEK, PDIA6, APOA1, BANF1, PABPC1, CASP3, YWHAE, OXSR1, PSMC2, YWHAH, PLPBP, MAT2B, SRSF3, VTN, SF3B3, IFI35, ELOC, NUCLEOLIN, ELAVL1, YWHAQ, C4B, AHSG, PLCG2, ANP32B, GC, MAT2A, TNPO1, C1QC, FGB, SQOR, TMED4, FLNB, IFIT1, STAG2, CFH, A1BG, DDX39B, HNRNPA1, XPO1, STX4

Column: 10875_2025_1888_MOESM8_ESM.docx-11-SH3BGRL3
Genes (48): ANXA5, NAP1L4, TTC3, OAS3, ARRB2, SNRPF, ANXA7, PTMA, ATP6V0D1, ANXA2, ATIC, ZNF207, RPA1, SSRP1, PRPF40A, BTK, GSTM2, SYPL1, COPA, HNRNPD, ANP32A, ARHGAP9, LGALS3, TMED10, LBR, LAP3, NADSYN1, SLK, ATG7, EYA3, MDH2, PSMC3, COPB2, ANP32E, COPS6, SERPINB9, PANK4, PTK2B, HSD17B4, ALOX5, CBR1, PPIB, HLA-A, CD44, IFIT3, NMNAT1, DDX3X, SAMHD1

Column: 10875_2025_1888_MOESM8_ESM.docx-12-DKC1
Genes (29): PAAF1, GBE1, LGALS9, CZIB, CORO7, PPP1CA, GOT2, PHPT1, KARS1, OTUB1, SMCHD1, COPE, PGAM1, AGFG1, PDXK, ALDOC, TKT, HDHD2, GOT1, PPIL3, THOP1, FYB1, GFUS, ADH5, NAGK, UCHL3, PAFAH1B1, FBXW7, PEPD

Column: 10875_2025_1888_MOESM8_ESM.docx-13-Gene_Name
Genes (45): CAND1, TNFSF14, TCP1, GNS, WIPF1, SNX5, TPP2, RBP7, IMPA1, SERBP1, AHCY, NPEPPS, PRAM1, PSMA7, HPRT1, MYH9, EIF3M, BID, SNX1, CHP1, TNPO3, GMPS, VASP, ATP6V1H, TPM3, FEN1, CAPN1, TNFAIP8, RAB11FIP1, SNX2, TLN1, ADD3, PCBP1, PARVG, G6PD, THRAP3, BLVRA, ASL, PRDX6, ARHGAP4, BROX, MVP, MAP7D1, ATP6V1B2, IDH1

Column: 10875_2025_1888_MOESM8_ESM.docx-14-CALD1
Genes (42): ATP5F1B, STK24, AGL, CAPNS1, GNPDA1, ROCK1, FNBP1, KPNB1, CTSZ, PYGL, ALDH9A1, CMYA5, TIMP2, RTCB, NRBP1, DPYD, PSMB4, ARPC2, ACTR3, GPX3, PGM2, APEH, ARPC5L, ARHGEF2, PGM1, STX7, UBE2K, RPS6, LST1, ARHGAP9, RNH1, PTPN12, PFDN1, CHKB, ARPC5, RDX, HNRNPA0, LDHA, STMN2, PSME1, STIP1, CCT8

Column: 10875_2025_1888_MOESM8_ESM.docx-15-NSFL1C
Genes (42): RACK1, OAS3, NUCLEOLIN, CD44, MYO18A, DDX17, PLCG2, DEK, HINT1, BKGD, SAMHD1, SERPINB9, ELOC, NAPA, TMED10, ADH5, ALDOC, GSTM2, IFI35, THOP1, LCN2, TKT, PGLYRP1, NMI, PAFAH1B1, WBP2, STAT1, SSRP1, EPRS1, ATP5F1A, SMCHD1, SYPL1, NAGK, EIF3K, HNRNPA3, LGALS3BP, CALR, PLPBP, IFIT3, MAT2A, HNRNPF, LTA4H

Column: 10875_2025_1888_MOESM8_ESM.docx-16-HMGB1_HMGB1P1
Genes (43): SERPINB1, STRN3, SERPINA1, C1QC, FGG, VTN, ALOX5, UCHL3, ARHGDIB, KARS1, OXSR1, PSMD3, XPOT, FES, HNRNPM, SKAP2, CASP8, ITIH4, GMIP, FN1, METTL14, C1R, APOD, PPP1CC, GBP1, FGB, C3, ADSL, CUL2, MNDA, FGA, CCDC88B, A2M, PROS1, CFH, MLKL, EIF3I, MAPK1, EIF3B, APCS, TNPO1, SERPING1, HRG

Column: 10875_2025_1888_MOESM8_ESM.docx-18-Gene_Name
Genes (47): FMNL1, CAND1, NCKAP1L, XPO7, RO60, RAP1B, TMSB10, USP5, LST1, CHP1, ACIN1, FLOT1, BAX, PTPN1, PRAM1, APOBR, FLOT2, TCN1, PSMB2, EIF2S3B, SYTL1, SERBP1, SNX2, HMGN2, PARVG, SNX5, WIPF1, H1-4, CTSZ, PDAP1, NSF, DDT, WASHC5, SH3BP1, MAP7D1, VPS36, HBB, GAA, MICAL1, TMX3, IMPA1, HCLS1, LPCAT2, RPS27, TLN1, GNS, HSPD1

Column: 10875_2025_1888_MOESM8_ESM.docx-19-ATG3
Genes (49): ARPC2, STMN1, CCT8, AGL, PGM1, CTSA, DPP3, STMN2, CLTB, RPS14, TNFSF14, PFDN6, TCP1, RBP7, ENO1, RCSD1, PFDN1, AHCY, CAPNS1, RHOA, ARHGAP4, CORO1A, FNBP1, CCT4, ARPC5, DSTN, BROX, LCP2, DLGAP4, EIF2A, CORO1C, HP1BP3, BLVRA, EZR, RCC1, PREP, PSME1, MVP, PRPSAP2, KIF5B, HPRT1, CYRIB, NONO, PRDX6, ROCK1, ARPC4, RNH1, FAM107B, MSN

Column: 10875_2025_1888_MOESM8_ESM.docx-20-DPYD
Genes (49): PGM2L1, CALD1, PGM2, RPS6, TUBGCP5, CUTA, WARS1, THRAP3, TGOLN2, GLTP, TPP2, RRBP1, ARHGEF6, PLEC, MARCKS, PCBP1, ASL, TXN, RAB14, CAPN1, OSBP, JPT1, LDHA, PLAA, FBN1, SVIL, GMPS, PDS5A, GAS7, PYGL, MOSPD2, ARPC5L, RDX, KBTBD11, APEH, STK24, RAB18, DGKD, ARHGEF1, RAB11FIP1, BIN2, FDPS, VASP, HSPA9, KPNB1, FEN1, REPS1, SNX1, RNASEH2B

Column: 10875_2025_1888_MOESM8_ESM.docx-21-EIF3B
Genes (49): HSD17B4, RPS6KA1, ANXA11, VPS35, THOP1, MYO18A, PTPN7, ORM2, HNRNPA0, LGALS3BP, ZNF207, FKBP1A, S100A12, PEBP1, CSTB, NAGK, COPS6, PAFAH1B1, ACOX1, SNRPF, CLC, NLRC4, U2AF2, ARHGDIB, SERPINB9, HLA-A, TAOK3, CHKB, PRPF40A, TKT, ARHGAP1, ANP32E, GFUS, LASP1, SYNCRIP, DDX3X, ADH5, PIN4, MAT2A, COPE, BKGD, SLK, STRN3, CAD, PSMC3, CUL2, ARHGAP9, CYFIP2, PSMD6

Column: 10875_2025_1888_MOESM8_ESM.docx-22-EIF2S2
Genes (49): CORO7-PAM16, GMIP, PRDX5, HMGB1, AARS1, DDX17, DEK, HNRNPA1, GMDS, NMI, PDXK, HNRNPL, ARF5, YWHAE, PRKDC, SSRP1, GMPPB, APAF1, NAPA, HMGB2, NSFL1C, ARRB2, CASP8, EPRS1, PCNA, HNRNPA3, VTA1, HNRNPR, ARHGDIA, GBE1, DUSP23, KARS1, EIF3E, PPP1CC, ELOC, ANP32B, SRSF3, FES, PREX1, PPP1CA, STRN, CBX3, PLCG2, PTBP1, ANKRD13A, ALDOC, ALOX5, DNAJC13, UGP2

Column: 10875_2025_1888_MOESM8_ESM.docx-23-UBA6
Genes (41): PROS1, MAPK14, WAS, APOD, IGLL5, C1QC, GLYR1, JCHAIN, FGA, UCHL3, EPB42, TOP1, NBEAL2, BRD4, APCS, OAS3, FGG, IFIT3, PECAM1, IFI35, PLPBP, ATIC, ITIH4, FN1, SMCHD1, ELAVL1, C1R, A2M, ANXA2, SF3B3, HRG, CFH, GRK2, VTN, GSTM2, C4B, FGB, C3, MX1, RACK1, LAP3

Column: 10875_2025_1888_MOESM8_ESM.docx-48-Critical_Nodes
Genes (49): NPM1, CIT, CCT4, TF, YWHAE, RAB7A, SPTAN1, CAPZA2, ACTR2, STAT3, HSPA9, TCP1, RHOA, COPE, PPP2CA, CALD1, CCT3, HSP90AA1, FGA, CAPZB, UBA1, OTUB1, HNRNPH1, CANX, MSN, HNRNPL, LRRK2, APOA1, RDX, YWHAQ, VCP, USP14, HSPA5, HNRNPA1, EIF2S1, PRPF8, LAMB1, BAG3, HNRNPK, PPP1CA, PARK7, IQGAP1, AP2S1, SNX27, UBE2M, G6PD, IFI16, C3, PKM

Column: 10875_2025_1888_MOESM8_ESM.docx-49-DYNC1H1
Genes (49): PTPN11, SRP9, PPIA, UBA6, TMPO, ACTN4, PRPF19, ENO1, STMN1, HSP90AB1, PRDX5, CBL, YWHAB, KHDRBS1, ROCK1, RPL5, RUVBL1, FGB, YWHAZ, HSPG2, ARCN1, IGF2R, FLNA, XRCC5, TPM3, EEF1G, DNAJA1, TXN, PPIB, SUPT16H, LMNB1, NUDC, CDC37, PSMA1, TMED10, PSMB5, CD177, ACTB, RBM8A, SYNCRIP, ATP6V1A, ETF1, SNRPF, CCT7, CLTC, PSMA2, HCK, DDX17, TMED9

Column: 10875_2025_1888_MOESM8_ESM.docx-50-DDX5
Genes (49): HMGN1, PPP1R12A, SNRPD3, CD44, CTNNA1, TPT1, ACLY, FCGR3A, LCN2, APBB1IP, DLST, A2M, PSMD12, PSMA3, DDB1, NME1-NME2, VIM, COPA, USP15, AHSA1, PRKDC, FLII, PRDX1, PGK1, ATG7, STOM, RAB5C, SMC3, ACTR3, XRCC6, DKC1, U2SURP, PDCD6IP, DYNC1I2, EML4, SET, HNRNPC, GOT2, P4HB, UBE2L3, EZR, S100A4, ATP6V1G1, EIF3J, EIF2S2, PRDX3, KPNA1, RALY, AP2M1

Column: 10875_2025_1888_MOESM8_ESM.docx-51-FN1
Genes (22): GSR, TGOLN2, GDI1, DNAJC13, PFDN1, COPB2, FKBP5, PIK3CD, PTBP1, FDPS, TOP2B, APOB, CAST, SUB1, PPA1, HMGB2, HPRT1, ARF5, SNRPN, STRAP, CYBB, MAGOHB

Column: 10875_2025_1888_MOESM8_ESM.docx-52-Critical_Nodes
Genes (49): SRP9, VCP, HSPA5, ENO1, DDB1, CAPZB, RBM8A, LDHA, ACTR2, MSN, HNRNPL, IQGAP1, STAT3, MYH9, UBC, LAMB1, BAG3, BRD4, PRKACB, MAPK1, DNAJA1, ELAVL1, CIT, SSB, TWF1, PRDX6, RALY, TMPO, IGF2R, NPM1, DHX9, PLRG1, YWHAQ, HSP90AB1, C3, TF, SOD1, ACTB, STMN1, STIP1, RPS3, DKC1, CLTC, IFI16, FGB, YWHAH, HNRNPF, SERPINA1, VCL

Column: 10875_2025_1888_MOESM8_ESM.docx-53-RAB7A
Genes (49): U2SURP, PPIB, ACLY, ABI1, SNRPN, HEXA, PAFAH1B1, CBL, HNRNPA3, SNX27, PSMC3, ATIC, GAPDH, PPP1CA, PRPF19, FLNA, SRSF7, PRPF8, GPI, CCT8, EML4, REL, DCTN2, PKM, PTPN6, RAB5C, XRCC5, PSMD1, APOA1, DYNC1H1, LMNB1, LGALS9, FGG, HNRNPA2B1, PPP2CA, MAPK14, ASAH1, PGM1, ARCN1, HSPA4, RIN3, RPL5, COPE, CAPN1, CFL1, GOT1, SYNCRIP, EEF1G, CAPZA1

Column: 10875_2025_1888_MOESM8_ESM.docx-54-PTGES3
Genes (49): SNRPD2, COPS6, KPNB1, ADK, PGM2, CACYBP, PSMD11, PRPF40A, CTNNA1, ROCK1, GOT2, MGAM, KPNA1, CAPZA2, SNRPF, SNRPD3, TMED10, PSMA6, LSM4, MOSPD2, DDX3X, CLTA, YWHAE, DCTN1, USP7, CALD1, VPS26A, PFDN1, ETF1, AP2S1, PIK3R1, HPRT1, EZR, COPB2, UBA1, SSRP1, CANX, RDX, PDCD6IP, AGFG1, UCHL3, NSF, AP2B1, EIF3C, PRKCSH, PGD, PPP1R12A, HMGB1, PGK1

Column: 10875_2025_1888_MOESM8_ESM.docx-55-TXNRD1
Genes (34): HK1, HK3, HCK, FBXO6, APPL1, PPP2R2A, HSD17B4, DIAPH1, XRCC6, SUPT16H, PYGL, SGTB, UBA6, CAT, NUDC, RAB11A, GC, PPIL1, CCT7, PPIA, RCC2, GSR, NCF2, IDH1, LRRFIP1, BASP1, PSTPIP1, ADD1, RAB5B, ARPC5, CAPG, EPS15L1, EIF3J, KCTD12

Column: 10875_2025_1888_MOESM8_ESM.docx-56-Critical_Nodes
Genes (49): CALR, PGK1, HNRNPF, ITGB2, IQGAP1, TLN1, YWHAE, CAPZB, RPN1, HSPA9, MAPK1, PRDX6, PSMD2, LMNB1, HSP90AA1, DHX9, PSMD12, OTUB1, VIM, BRD4, CLTC, CALD1, CBL, SOD1, RHOA, STAT3, P4HB, RELA, HSPA5, BAG3, HNRNPH1, CAD, YWHAQ, PEBP1, PRPF8, HNRNPL, C3, HNRNPK, COPS5, CIT, FLNA, U2AF2, RPS27, LRRK2, PDIA3, YWHAH, TMPO, RAB7A, PCBP1

Column: 10875_2025_1888_MOESM8_ESM.docx-57-HNRNPA1
Genes (42): LAMB1, GNAS, FGG, YWHAB, PTBP1, PPP2CA, SMTNL2, TMED10, SRSF7, LAMP1, GOT1, TF, TMED9, DYNC1H1, IFI16, CAPZA2, FKBP1A, PPP1CA, HNRNPA3, HNRNPU, XPO1, CCT3, ATP6V0D1, VCL, CUL2, USP15, PSMB5, PDIA4, CD177, LGALS3BP, CCT8, ACTB, HSP90B1, MYL6, RAB11A, SHC1, ERP44, ENO1, CSE1L, USP14, VCP, PRDX3

Column: 10875_2025_1888_MOESM8_ESM.docx-57-PAN_1
Genes (8): ADA2, LCP1, FCGR3A, SPTBN1, COPE, PEPD, WAS, CANX

Column: 10875_2025_1888_MOESM8_ESM.docx-58-MYL12A
Genes (49): RDX, GNB1, PSMD1, SYNCRIP, SERBP1, PPIB, IGF2R, PLCG2, XRCC5, TPM3, EML4, SNX27, PTPN6, ATP6V1A, HMGB1, CCT7, XRCC6, RAB5C, PIK3R1, FSCN1, VPS35, TAGLN2, PABPC1, DLST, FGB, FGR, PKM, GSTP1, MTAP, COPA, DSTN, DNAJC13, ACTN1, PSMA2, DDB1, MAPK14, LGALS3, DISC1, HSPG2, MYH9, DCTN1, CCT4, COTL1, PSMD3, TCP1, ARRB2, TXN, ACTR2, PRKDC

Column: 10875_2025_1888_MOESM8_ESM.docx-59-KIF5B
Genes (33): FUBP1, RRBP1, FLOT1, HMGB2, HPCAL1, HMGN5, PPA1, GNAQ, SSB, ELAVL1, MYO1F, CAPN1, FGA, TPM1, TGOLN2, PPP3CA, HDGF, ATP6V1B2, BANF1, APOA1, KPNB1, EIF3J, ACTN4, AK2, DNAJC8, FN1, ARHGDIA, MAT2B, PSMA6, ACIN1, IFI35, SND1, MYO18A
